Paper: PMC12412559
Gene lists read by software from the paper's tables and supplementary files (Rummagene). Names were converted to human gene symbols, whatever the organism studied; row order is not kept.

Column: ADVS-12-e01238-s002.xlsx-Sheet1-Supplementary_Table_S1_Sequences_for_shRNA_used_in_this_study
Genes (23): CD163 CD274 CD28 CD80 CD86 CTLA4 GZMB HAVCR2 HK1 IFNG IL10 IL6 LAG3 LDHA MMP9 MRC1 NDRG1 PKM PRF1 SLC2A1 TGFB1 TIGIT TNFRSF9
